Gene lists read by software from the paper's tables and supplementary files (Rummagene). Names were converted to human gene symbols, whatever the organism studied; row order is not kept.

Genes (30): AFM AGT AKT1 ALPL AZGP1 BCHE CP EXOC1 FKBP10 HPX HRG LRRC15 MAP7D3 MIF MYH15 NELL1 NNMT OR1N1 ORM1 POSTN RYR2 S100A4 SERPINA6 SERPINA7 SERPING1 SPARC TF TPST1 TYMP ZBTB18
Column: pr3c00584_si_001.pdf-4-Unnamed_2

Genes (16): A1BG ACP5 C2 COL5A1 FAP HP IFI30 ITIH3 ITIH4 KANSL1L LOC102723407 PPIC SERPINA4 SERPINF2 SLC34A3 TMEM119
Column: pr3c00584_si_001.pdf-5-KNG1

Genes (32): ALDH3A2 ALG11 ANXA2 AOC3 CA4 CAV1 CAVIN1 CAVIN2 CD36 COL4A1 CYB5A CYB5R3 CYP4X1 EEPD1 EHD2 EPHX1 H2BC21 MAOA MAOB MYO1C PGRMC1 PLIN1 PRXL2A RETSAT SELENOF SLC19A3 SORBS1 STX11 TMT1A TOM1 TRARG1 WFS1
Column: pr3c00584_si_001.pdf-6-Unnamed_2

Genes (13): ADH1B CES1 CPM GNAS HSPA12A ITGA1 JAGN1 LDAH MCAM PGRMC2 RAP2B STOM STXBP1
Column: pr3c00584_si_001.pdf-7-COL4A2

Paper: PMC10846524
